Source: Rummagene, which extracts columns of genes from supplementary tables. Genes are given as human symbols even where the study used another organism, and not in the table's order.

Genes (1773): SSR1 IPO7 TMF1 MYOCD CTBP2 JPH2 HSPBP1 PHF7 SMPX KIDINS220 A4GALT ANKEF1 KCNJ8 EPHA3 PDGFC SLC35H1 DHX9 FGFR1OP2 HS3ST3B1 SFXN3 MAPK8IP1 CHST2 RAB31 RBBP8 IGF1R RWDD1 HOMER1 ERG28 ANKRD52 CXCL16 GPR153 FNDC3A GCNT1 CDC42BPA PHF12 CCAR2 MINDY1 AGO3 CPT1C EXTL2 TMEM63A SLC45A3 HRAS PUS7L KLHL24 BMPR2 USP1 CYLD HYCC2 SCAF4 SEMA4D ZNF501 NIPA2 IKBKE TRUB1 HIC1 KLF4 ZFP69 PLK4 ZNF829 GABRP CLMP TATDN2 PRRC2B NF2 NOTCH2 PLEKHO1 NCKAP5L MEIS2 IFT80 TFAP2A RIPOR1 FAM234A WIPI2 PIGN CFLAR NBEAL1 SPOPL THTPA SLC38A1 MTHFD2L ZKSCAN2 PSEN1 TMEM116 BCL2L11 BMI1 CSGALNACT1 TRIM56 CDC42SE2 PNMA1 UGDH TRIM14 LHFPL2 MARCHF3 GPR137 SLX4 UCP2 PRELID1 SLC16A14 PSPC1 PRSS12 ST6GALNAC3 CDC42EP4 PCGF5 FANCI CCP110 MFSD6 SLC25A44 GULP1 NEK4 TBXA2R NBPF1 UBL7 METTL6 ARHGAP5 SETD5 HPS4 GARRE1 PLEKHM3 LRRC39 KXD1 DORIP1 LPAR2 HYCC1 SEC22C ZSCAN5A HIPK1 PCIF1 PTPA CENPO HAND2 RPP25L RIF1 PRDM4 SPRTN RAB3IP PUS1 ZNF592 DBNDD1 GTF2H1 LZIC WDR89 FEM1A ZNF599 CLMB HERC4 SLC7A8 MGAT1 ZNF689 TNFRSF19 ASXL2 PPP1R16A EMC8 TUSC3 JKAMP SERTAD1 AKT1S1 TMEM51 RXRG PIK3C3 GSTCD PTGER4 YIF1A BET1 EIF5 SIDT2 PRKX ZBTB16 NCOR1 PCBP4 SLC39A9 MTF1 UBN1 TYK2 FAM53C POMGNT2 RHOBTB1 CHD9 CLCN4 USP8 GFOD1 CDHR1 CTPS1 UBE2V1 ZNF875 TBCCD1 ICE1 DPH2 BCL2 FAM174A CCNC RREB1 PIH1D1 SOCS4 BBS12 METTL13 FBXO45 ATP11B MYO18A STAT6 ZBTB37 BCS1L CYB561A3 SPATA2 PABIR2 BDH1 NUDT2 MAP3K11 ANGEL2 COX16 MAN1A2 ABCC5 AXIN1 GRAMD2B STAMBP KIRREL3 SULF1 MANSC1 BBIP1 KIAA1191 EIF4G3 MACF1 SCN5A SMAD7 BBX NUDT5 LARGE1 FZD6 GFOD2 SAV1 GMCL1 SOCS1 POGLUT2 LMTK2 PIK3CD ERCC8 FANCC PXYLP1 GOLIM4 NOD1 SIPA1L3 SRCAP IFRD2 RELN MIGA2 FAM204A ZNF33B TET1 ZC3H7B KANK1 CGGBP1 TPCN1 TRAF7 RHOBTB3 PTP4A2 TSC22D4 SLC25A51 TCTN2 MVP SLF2 PIGF RAB23 MAN2A2 PSKH1 UBTF TBC1D17 LRRC45 GOLM1 CNOT7 LINS1 DICER1 ABHD17A SLC30A4 MRPL13 HPS1 TRIP11 WHAMM SMG5 TCP11L1 TBC1D20 RSPRY1 CPEB4 RNF8 GRIK2 GPR63 FLRT2 DCAF13 ZNF543 FAN1 CHST9 NME7 RGMB DUSP18 HSF1 FGD2 BRF1 FKRP CCDC71 RALGDS ELMOD3 PDZD8 AURKAIP1 TMEM250 ZBED5 TLE3 PIGW USF1 WDR4 DMXL1 RARG CREBL2 TIGD2 ARL4C ZNF597 SPPL3 RTN2 MTSS2 ANKRD13C IL20RB DOCK5 SLCO2B1 DLC1 M6PR STK16 WIPF1 SLC61A1 DEF8 TFAM NCAPG2 ZNF317 DCAF16 NR2F2 ALCAM CCDC90B DIPK1A TCEA1 TMEM126B PDE3B TOGARAM1 ZBED4 CUTA SLC39A7 MBTPS1 IMP3 SAR1B C14orf93 CTDSPL POLR2I PPTC7 IRF3 KLHL9 MARCHF9 SSTR1 ZC3H11A BCAR3 SLC30A9 FBXO9 XPR1 ACVR2B FAM222B AMPD3 FGD1 CYB5A RNF144A LIMK2 ZNF10 FGFBP3 SP4 AKAP8L RAB9A SLC39A11 DYRK2 MEGF6 IGSF3 BPNT1 RAB11FIP2 CTTN CEP89 ALDH1B1 SLC7A6 NUDT4 TIMMDC1 PSMC5 HR SLC75A1 MYL6B TST CEP128 FOXO3 SLC35E3 SENP6 HIPK2 ZNF266 CRLS1 POFUT3 IGDCC3 AHI1 SLC39A8 MANEA NT5M ZNF45 UVRAG MAPK4 CEP68 INHBA AGL AMBRA1 SFMBT1 POLD2 LUZP1 PARP3 FANCB ZNF76 ZNF180 TMEM60 SACK1G FYCO1 CEP290 AFF1 URI1 VAC14 CAPN10 CHSY1 DGCR8 TCAIM SCMH1 RASSF2 MIPOL1 ROCK1 ACBD5 MCRS1 CSRNP3 AMOTL1 C17orf100 JHY DYRK1B CHID1 TSPAN12 EOLA2 TLE1 RNF130 THUMPD3 IPO8 FBXO44 PKN3 PLD5 MEGF8 TNFRSF21 VWA7 SNUPN KIAA0319L MYEOV NR1D1 ENOX2 UBE3C CLCN3 INSYN1 MOSPD2 ZNF142 EMC9 WDR5B TPST2 DCP1B HS3ST3A1 WIPF2 TMTC3 EDC3 SPSB4 RC3H2 ZFYVE9 EXT1 LGR4 PHF6 PDE1C PTPN4 HELZ CDKN2C LZTS3 METTL22 SOX12 TRAM1 ZBED8 ZSCAN30 ZNF668 CUL5 GMPPA SLC9B2 SRSF5 BIRC2 ARMC10 SLC52A2 SCARB1 RARB PLAGL2 SYNPO ALS2 TASOR2 TLK1 ADAMTS9 PDE4DIP TWNK DYNLL1 TSPAN33 C10orf71 BECN1 WASHC5 MORN4 WDFY2 ZDHHC5 CPSF2 PTPN21 ETFDH TLR3 ZNF619 ATRX ZDHHC6 MARCHF4 SUPT20H CASKIN2 CDK16 ATP2B1 APBB2 NCAPD3 ZC3H12A KIF3B FBXO5 HMSD PAFAH2 DDAH2 ZNF200 P2RY1 MAF KIAA1958 CEP63 MBD5 SVIL TRMT1 AMZ2 MOK POMK FBRS YIPF4 SLC9D1 UBOX5 CCDC85B HOXA1 EEIG1 C12orf57 FUT8 AIDA NR1H3 PPM1F TENT2 LRRC8D MPHOSPH9 ELF2 SIM1 ASPHD2 FILIP1 ZNF518B EXO1 SOCS2 PTPN13 KBTBD2 BTN2A2 WWP1 NUAK1 HIRA WDR24 METTL23 PLXNA2 ZNF621 CC2D2A RNF168 IL24 ITGB8 TRMT2B CIB2 RNF6 ZNF316 DR1 PITX1 SERF2 TMTC4 THYN1 FZD9 SNRNP25 FHIP1B MEA1 IGBP1 SPAST TRAPPC2 ZNF429 STING1 ENTPD7 ALAS1 EOLA1 CDC42BPB GUCD1 ZNF740 SCD5 BUD31 AVL9 LPGAT1 FMNL2 PRR15 ELP5 SESN1 NFIL3 SEMA3A RNF14 LRRC14 MRS2 DEXI MMD ICE2 ZFAND4 RNF13 SORBS2 TMEM208 UBL3 JAG1 CCDC80 MATK C8orf88 PPP1R15A BACH1 TANK BTG1 SIRT5 ETV6 USP32 INPP4B ZDHHC16 TMEM64 FJX1 ZDHHC9 CNOT10 RGL1 LURAP1L GBA1 DMTF1 EXTL3 PLXNB2 YARS1 CREB3L1 EMD PHF19 BTD RPL9 ATXN1L PLPPR2 SMIM29 ADAMTS4 RASA1 GASK1B RUSC2 IL15 KATNB1 TRAK2 SLC37A4 NFIB HDAC5 DTX3 MTFR1 PCED1A RABEP1 SERP1 CANT1 LTAP1 SH2B3 BSCL2 DCAF6 ELK4 ECHDC1 EEPD1 MTUS2 USB1 NEK6 SLC29A1 IRS1 EOGT ZNF614 NABP2 RNF34 ST6GALNAC4 AHDC1 ZDHHC3 NPAT ZNF75D AMMECR1L C11orf24 RNF146 NOL3 CSNK1G3 TLNRD1 OARD1 DAXX ZSCAN32 FER FAM110D ZEB2 CCDC159 CREB3L4 KITLG DHTKD1 CENPK LRRC8A MTIF3 PI4KB ZMAT3 PPP1R37 ANGPT2 ZNF664 THAP7 CDK8 TMEM39A NR2F1 ANKRA2 CYP2R1 PHF21A RALBP1 GEMIN6 KCNMB4 NTNG1 MORF4L2 ARHGEF9 SLC35E2B SCN9A SH3BP2 ABAT LSM1 C18orf54 EHBP1L1 TRIM38 SHTN1 LYSMD3 VRK3 RPL26 PPP4R3A PCED1B GPRASP3 C11orf71 FDPS ADGRA3 MED7 PREPL B3GALT4 ZFYVE1 ANKRD50 BAHCC1 SIRT2 PHTF1 BCL2L1 HIPK3 PEAK1 KDR YTHDF1 FBXL15 FNDC3B SLC8B1 ATG4D TMEM198 RNF11 ATP10D INTS13 UBAP1 NOL8 CCDC106 OCIAD1 IGFBP4 TYW1 SLC20A1 TRIP12 MARK3 ARL5A CDC26 MTR RHOJ LRRC27 CPLANE2 GOLGA4 CUX1 ABHD13 ZNF227 PPP1R15B CMAS SF1 C1orf105 NCDN PREB JOSD1 CD36 N4BP2 CDH11 SUCO C1S PEX12 ITGB1BP1 RPA2 CNNM2 ZNF521 AGGF1 PCNX3 SGK3 GOLPH3 SLC35C1 SPOP PGAP6 GPSM3 G2E3 TOMM40L SH3BP5L HPS5 NCK2 HRH2 BRD3 FASTKD5 TTBK2 RAD17 DAPK1 GANC PPP6R2 CEMIP2 ATP2B4 EGLN2 RFTN1 PRMT2IP DHFR2 MUTYH TINF2 UBP1 LOXL1 SEC14L1 DNAJC22 TASP1 LRIG2 NDUFC1 FKTN ACAA1 LRIG1 TYW5 RHEB PAFAH1B1 IKBIP KCNMB1 RNF145 NCALD RUVBL2 AGBL5 ZNF445 LCMT1 EXOC5 ZNF184 RSF1 BCLAF1 SGIP1 BDP1 ZFAND2A COMMD7 ZFTRAF1 USP16 ERCC3 FOXN2 SP3 MAF1 C4orf33 KLF9 MFAP3 DCP2 GALNT18 DIDO1 PCNX1 NHSL1 VCF2 CARF PSMG3 HYAL1 MBD4 DNAJC10 GGA1 RAB22A RRAGB FBXW5 ZBTB39 PCDH10 IKZF5 MED1 BAD APLP2 JMJD1C PLEKHG3 RNFT1 GALNT11 TMEM150A SMURF2 BROX PSD3 HACL1 PDPR CEP104 DBF4B GPSM2 MYO9B CBX5 RNF138 LIMA1 TUBG2 KAT6B PPP1R14B SPHK2 NEK8 LYRM1 CLCC1 RPS6KL1 LRP11 BMP4 ABCA7 FAAP24 ROBO1 SMIM15 KCTD1 GJB3 TXNRD1 CDKN2B REV3L KBTBD3 ERBIN AP1AR TMEM243 RUSC1 TMEM230 RANGAP1 THOC6 CWC22 PTPRA DENND5A TCF4 PTPRG ZBED8L CDC27 OXNAD1 PTPRK CDK4 ATP2C1 ZBTB17 XRCC3 TAF4B CACNA2D2 KIAA0040 CDR2L SLC16A9 ALKBH5 EPN2 COL19A1 PPM1H COPS5 FBXO40 TRIM62 HOXA3 PIGV DXO PIKFYVE GRB2 DRAM2 ACOT8 NAB1 RPTOR SMG7 EYA3 ELL2 MICAL2 RB1CC1 CLN8 OSBPL11 PTP4A3 GPAT4 PALD1 RIC8A UNC13B RHBDD3 ANKH METTL9 OGG1 SMARCD3 TMEM138 PPM1A ANP32E SNX13 CCNH PRR7 KCTD18 MAP7D1 USP9Y FGF1 PRMT2 NUDT3 RHOQ MTERF1 DZIP1 BRD3OS NACC2 WRN PTPRF CNOT1 ICA1 CLDN7 SLC10A7 SLC66A1 AZIN1 ANKRD11 ANAPC13 CD2BP2 ACP6 TAF2 BDNF MIEF1 JADE1 WASF1 COA1 RHNO1 METTL25B SLC36A1 NRARP SUCLA2 SHOC2 PHC2 NDST1 KCNH7 FIGNL1 B4GALT3 TMEM177 IER2 CES2 SETX RTN4R DCAF11 CDADC1 MEGF9 KIF1C KLF7 HYAL2 ORC4 ZNF649 ETV1 USP21 E2F8 FAM111A MARCHF5 ZNF586 DBP BACE1 MAST4 PHETA1 P4HTM POLG B3GNT5 SPEN ZKSCAN4 MYO10 ZC3H7A MARK2 DCAF12 ZNF17 MMP15 NAP1L4 TMEM106C SLC35A5 GPBP1L1 GMPR2 KRIT1 ATG2B RTEL1 GNPAT GPR39 KLF13 ZNF260 HSD17B2 ZDHHC14 NR2F6 PIK3CA ITPRIPL2 C2CD3 FAM120AOS ZNF496 GAS2 BMPR1A WBP1 EGR3 PANX1 TMEM65 PRKAG2 TTC9 DSE PHYKPL FAM131A ZNRF2 GJC1 ZHX1 SELENOF NSMF BCL11A CHST15 FAM135A TOR1AIP2 HDAC9 MYO9A ZFHX3 LMBR1L NLGN4X MYO19 RNF41 PCGF3 WNT5A NRP1 SLC45A4 DHX30 SQLE RHBDD1 COMMD5 GUCY1A1 PRR14 CFAP221 NUMB UBE2D3 ZNF41 R3HDM1 VASH2 RAF1 CYB5D1 CENPN GNG4 MTRES1 PAM LRRC2 NSUN6 USO1 PCDH7 ZNF714 SPRY1 LAMA4 RBM7 CNTRL OLFM1 ADCY7 SYTL2 RSPH3 ABCA3 SH3BP4 RAB30 MAVS DSEL EVL KLHL3 ABCB9 PKDCC PLD3 STN1 MID1 EHBP1 KAT6A PCNX4 ZBTB4 ZNF394 AIRIM FASTKD1 FASTKD4 SNRK RALB CPED1 MATCAP1 SENP5 PIK3R1 IRX3 MRRF SLC16A5 ANK3 PIGM ARSJ LHFPL6 ALG12 ZNF146 SLC30A5 PDIK1L NBPF15 UBE3A REPS1 USP6NL BPGM SLCO5A1 ABHD2 CSK KLHL36 TBC1D16 ZNF148 NLGN3 FAABTP PITPNM1 E2F1 OSR2 ADK DEMA1 ATP5PF MINDY3 CCDC88A WAPL PEX2 SMIM3 UBE2E3 CACNB2 ST3GAL6 DUSP16 GTF3C5 NACC1 TMEM45A PPP6R1 BRD2 FBXL3 CCNB1IP1 FRS2 QSER1 GHDC RABEPK DTNA PLAG1 SMUG1 NCOA2 ZDHHC4 THAP2 SPMIP4 TMEM185B INTS3 CIAO2A ZNF248 S1PR1 TMEM129 MLLT3 TNFRSF1A NIPBL NHLRC3 CASD1 ST3GAL2 ZNF611 LYSMD1 RFFL EIF4G2 ERVMER34-1 RNF26 FURIN ZNF83 TOR1AIP1 PROSER1 CAB39L ZNF174 USP38 FOXO4 RNF152 MAP3K21 MAPKAPK5 SLC46A3 SIPA1L1 CABIN1 LIG1 MFHAS1 AGPAT4 TSC1 TRAFD1 PLEKHA1 GPR19 MMS22L LYPD1 LRRFIP2 PRKD3 HDHD3 ZNF736 PHACTR2 SPRING1 ZBTB14 GATA2 ARID1A PLOD3 IMPDH1 PTTG1 CUL1 FAM167A ABLIM3 OSBPL2 GNL3L STK40 ZNF790 AREL1 SATB1 SNX19 METTL4 ERLIN1 BTAF1 LPXN RTN4IP1 RELL2 KLHL2 DDHD2 ZNF304 SPATS2 CTNS EIPR1 C1RL PRDM10 ENTPD5 SNRPN GAL3ST4 POLR3H ZNF770 SPRYD3 ZNF35 RHOBTB2 NUDT9 RPL31 GFM2 ZNF816 SCAP SPRY2 ABL1 ZNF134 RPL10 STX17 MID1IP1 CTBP1 USP37 NFE2L2 ZNF391 TTLL5 DNASE1L1 PDCD10 ARPC4 CILK1 FIBIN FZD3 LIMD1 POT1 IVNS1ABP RNF182 SCLT1 AP5M1 IL6ST TMEM184C ANAPC1 BBS9 SETD1A SLC25A40 ZMYM6 STRBP DNAJC19 LSM10 NR1H2 INPP5E KIF9 ZSWIM1 MAPKBP1 TRIM41 GAS1 TBL1X C19orf44 ZNF860 FLAD1 RAB17 MTIF2 BFAR SBF2 SH3RF2 MRPS21 AKR1A1 TYW3 KRT8 ANO6 SLMAP ATG13 B4GALT4 ZNF524 MATN2 NR3C1 SOX4 BMP5 PKNOX2 ZNF283 RBCK1 ERCC6L2 FARP2 XRCC2 ZKSCAN5 RBFOX2 PIP5K1A MIS12 TTLL4 RPL17 MOB3B ISG20L2 ZNF461 FGD6 STK11 NR1D2 KCNMA1 MGLL UBE3B SMO FAM149A GLT8D1 PRRC2C KHK LRRK1 STX7 CEP15 NIPAL3 NCOA7 ROBO2 BCL6 ZNF610 RIOK1 USP53 ZNF568 DNAJC4 CSNK1G2 BEX3 ZNF518A SERPINB7 ZNF345 STC2 SLAIN2 NXPE3 EI24 GBA2 OTUD4 TULP4 EMSY PTEN DCLRE1B MINK1 WNK1 TECRL RAP2A CEP78 PALS1 HERPUD2 SAT1 MTUS1 BTN3A1 SOCS6 IPO13 MAPK6 LDAF1 STYX EFNB1 ZNF383 TMEM94 JOSD2 TRIM27 METTL16 UQCC6 SMS SNX33 VGLL3 FZD1 SMAD5 POLQ ZNF639 FEM1C GFRA1 CHPF2 FBN2 PEX26 TMEM140 LDB1 SLC33A2 ZNF329 ADRB2 ALKBH8 SRD5A1 ASB7 ZNF322 SEPTIN9 NUP50 ZDHHC7 DENND2C C5orf22 SMAD6 DGLUCY PRRC2A ANAPC15 ZNF565 LACC1 ZDHHC8 SLC2A3 KBTBD11 ST3GAL3 WRNIP1 SCHIP1 TAF7 ITSN1 NINL ESCO1 FAM13C TMEM125 NUDCD1 WAC PSD4 ORAI2 DENND2B ZDHHC21 CD63 ENTPD4 KCNH2 FZD5 ZFYVE26 PKIB ATRAID MBOAT1 CAMSAP2 AP4E1 PTPN14 PCSK9 NCOA3 STIM2 NKAPD1 RITA1 ELOVL6 REST SNX11 GNAZ USP9X ZNF652 CHRNB2 SLC37A1 GJA3 XPOT KATNBL1 STON2 SESN2 SLC38A6 AKAP9 SLC10A3 CCNI ZNF891 PPP2R3A KCNK5 PPP4R3B THAP5 CALCRL ITCH KBTBD6 RPS6KC1 EIF2S2 THOC5 TBC1D5 SGMS1 TRPS1 BCL9L ERMAP LDB2 ELOC COX14 BRD4 MARCHF8 GPRIN3 RBSN KCNAB2 C17orf107 LAYN FGF7 MAP3K3 ZDHHC1 DCLRE1A HTT RAI1 PDE8A BMP2 ARHGEF12 NETO1 RUNX1 MBNL2 EIF2D ZNF438 PHF3 RMI1 ZBTB21 KIF18A ARHGAP33 HMGXB3 HBS1L EBAG9 NEURL2 EXTL1 SH3KBP1 GSK3B STARD7 TMEM183A ERAP2 ZNF420 DHX34 RABGGTA ZBED3 IWS1 NETO2 ZBTB38 RAB12 RPL34 CLASP1 ZNF561 TCF19 GPT2 KCNA5 MREG WDR20 SLC20A2 C2CD5 CHST3 ERRFI1 GLUL DACH1 TMEM168 SBF1 HNRNPC NEIL2 DNAJB2 PIAS2 RPS15A SLC25A26 ELMO2 ZNF672 GPATCH4 DCAF8 RPL13 TTC9C AJUBA CXXC4 KMT2E HPCAL1 CHRM2 MBNL1 DEDD MTSS1 COA6 LIN28B PLCL1 PPP1R3B PALM SLC68A1 TMEM79 SYTL5 ELP1 EIF4G1 THRAP3 TRIL VEPH1 CNIH2 FEM1B IBTK PDGFA LRATD2 KIF16B PSMA1 HENMT1 ADAT1 WDR13 RCAN1 IL17RE FOXN3 CLOCK ZNF32 C17orf67 MSL2 PCSK7 SEMA6D PIDD1 GPATCH2 ADAT3 PLAGL1 TAOK3 MOSPD3 LYPD6 POM121 FGF5 PALLD GPER1 ENTREP3 CNOT6 RFX5 NFE2L1 ARL6 ZFP62 IGSF8 FBXO46 ZNF124 LRRC10 RBPJ CYP39A1 S100A6 LATS2 SAC3D1 SHLD2 OPA1 PPARD PRR11 TNFRSF14 WDR86 RHOB TRERF1 MON1B VRTN ANKRD12 BLTP3B AKAP11 DCUN1D3 ATOSB MAP3K20 FBXL4 CDH13 MAPDA DNAJC2 KRCC1 TRIM69 ST3GAL1 CDC14A TECPR1 SHB ST6GAL1 AKAP10 IST1 LEF1 SBK1 SLC38A7 CLPTM1L TICAM1 SGSM2 ZNF74 ARHGEF11 AZI2 MZF1 ZNF202 ROR1 MYNN STAMBPL1 SLC11A2 CYYR1 XRCC6 CDC42SE1 ARHGAP24 MGAT4B MAP4K3 ATXN1 ABTB2 TNRC6A TMEM100 PNPLA8 NET1 HMGN5 SLC41A1 POC1B KIF3C CDKL2 SUPT5H RAB11FIP3 ETF1 TPST1 LRRIQ3 NKX2-5 ADCK2 FAM13A PLEKHA3 YIPF1 DARS2 NAGA ECSIT ATG4A FAT1
Column: media-1.xlsx-S4_uORF_conservation_scores-Unnamed_2

Paper: PMC10983949 (part 2 of 2)
